Paper: PMC9111935
Gene lists read by software from the paper's tables and supplementary files (Rummagene). Names were converted to human gene symbols, whatever the organism studied; row order is not kept.

Column: main.nxml--Gene_locus
Caption: MS-associated genetic regions that were considered for the further investigations in the present study (**Table 1**)  Prioritised microRNAs from MS-associated genetic regionsCTDSP2CD58VGLL1JAK1PITPNM2AL132996.1
Genes (5): JAK1, VGLL1, CTDSP2, PITPNM2, CD58
